Paper: PMC3818725
Gene lists read by software from the paper's tables and supplementary files (Rummagene). Names were converted to human gene symbols, whatever the organism studied; row order is not kept.

Column: v1.xml-Table_1-Name
Genes (18): ATXN10 PPP2R2B TMEM240 NOP56 CACNA1A TGM6 EEF2 SPTBN2 AFG3L2 PNPT1 ATXN7 PDYN PRKCG TTBK2 TWNK KCNC3 FGF14 ITPR1

Column: v1.xml-Table_2-Name
Genes (10): TWNK ATXN10 ATN1 PRKCG CACNA1A SPTBN2 ATXN1 FGF14 ATXN7 KCNC3
